Gene lists read by software from the paper's tables and supplementary files (Rummagene). Names were converted to human gene symbols, whatever the organism studied; row order is not kept.

Genes (43): ADAM23, ATXN7L1, BCL7B, C9orf85, CACNA1C, CDC42BPA, CNOT10, CPEB2, DCLRE1C, DENND4C, DTNBP1, EFNA3, EMX2, GPC2, HERPUD2, INTS9, MAP4K3, NDRG2, NFAT5, NSRP1, OARD1, PARD3, PCBP3, PCNX4, PEX19, PFKFB3, PHF8, PRPF39, REV3L, RNF8, RSAD1, ST7, SYNRG, TANC2, TBC1D25, TEX30, TLK2, TP53INP1, TRIM35, TTC8, TUBE1, USP9Y, ZC3H14
Column: 12867_2015_44_MOESM3_ESM.xlsx-TableS2_hm_responsecomparison-Unnamed_1

Genes (1775): AASDH, ABCA2, ABCA5, ABCA8, ABCB6, ABCD4, ABHD4, ABITRAM, ABLIM1, ABR, ACAA1, ACAD8, ACADM, ACADVL, ACAT1, ACE, ACER3, ACHE, ACOT8, ACOX1, ACP1, ACP2, ACSL1, ACTN1, ACTN2, ACTR10, ACTR1A, ACTR3, ADAM10, ADAMTS10, ADAMTS6, ADAMTS7, ADAMTSL1, ADCK2, ADCY3, ADCY9, ADD1, ADD3, ADGRL2, ADH5, ADISSP, ADPGK, AFF1, AFG1L, AGK, AGO3, AGPAT1, AGTPBP1, AHI1, AHSA1, AIDA, AIG1, AK2, AKAP1, AKAP10, AKAP8, AKAP8L, AKIRIN1, AKT2, ALAD, ALDH1A3, ALDH2, ALDH3A2, ALDH7A1, ALDOA, ALDOC, ALG3, ALG8, ALG9, ALS2, AMBRA1, AMFR, AMPD2, AMZ2, ANAPC5, ANGEL2, ANK1, ANKHD1, ANKRA2, ANKRD12, ANKRD13C, ANKRD17, ANKRD27, ANKRD42, ANKRD44, ANKRD46, ANKRD54, ANLN, ANXA11, ANXA2, ANXA3, ANXA5, AP1G1, AP2S1, AP3M2, AP4B1, AP4E1, APAF1, APBB1, APBB2, APH1B, API5, APIP, APLP1, APLP2, APP, ARCN1, AREL1, ARF3, ARF4, ARFGAP2, ARFIP2, ARHGAP21, ARHGAP22, ARHGAP24, ARHGAP28, ARHGDIA, ARHGEF3, ARHGEF4, ARHGEF5, ARHGEF7, ARHGEF9, ARID4A, ARIH1, ARL16, ARMC1, ARMC8, ARMCX3, ARMH3, ARPC2, ARPC4-TTLL3, ARPP21, ARRB1, ARRB2, ARRDC1, ARSK, ASB1, ASB6, ASB7, ASCC3, ASF1B, ASNSD1, ASRGL1, ATE1, ATF7IP, ATG16L2, ATG4A, ATG4B, ATG4D, ATG7, ATG9A, ATIC, ATL1, ATM, ATOSA, ATP11A, ATP13A2, ATP23, ATP5F1B, ATP6V0A1, ATP6V0B, ATP6V0D1, ATP6V0E1, ATP6V1D, ATP9B, ATR, ATXN2, ATXN2L, ATXN3, AUH, AZIN1, BABAM2, BAD, BAG6, BAP1, BAZ2B, BBS2, BBS4, BBS9, BBX, BCKDHA, BCKDK, BCL7B, BCR, BEST3, BFAR, BIN1, BIVM-ERCC5, BLTP2, BLTP3B, BLVRB, BOD1, BOP1, BRCA1, BRD8, BRF1, BSCL2, BSDC1, BTBD7, BTF3, BUD23, BZW2, C11orf58, C19orf47, C6orf136, C9orf78, CABIN1, CABLES2, CACNB3, CALR, CALU, CAMK1, CAMK2B, CANX, CAPN1, CAPRIN1, CAPZB, CARF, CARNMT1, CASD1, CASP9, CASTOR1, CBLB, CBX7, CCDC14, CCDC61, CCDC88A, CCHCR1, CCNB2, CCNG1, CCNH, CCNI, CCNY, CCSER2, CCT2, CCT3, CCT4, CCT7, CCT8, CD44, CDADC1, CDC123, CDC23, CDC27, CDCA7, CDH13, CDIP1, CDK10, CDK12, CDK14, CDK5RAP1, CDK7, CDKAL1, CDS2, CEP20, CEP57, CEP76, CERS5, CHAF1A, CHD1, CHD1L, CHD2, CHEK1, CHIC2, CHMP2B, CHMP7, CHN2, CHP1, CHRD, CHRNA1, CIPC, CIT, CKAP5, CKMT2, CLASP2, CLCN2, CLCN6, CLDN15, CLDND1, CLIP1, CLIP4, CLK1, CLK3, CLN3, CLPTM1, CLTA, CLTC, CNIH1, CNIH4, CNN1, CNN3, CNOT1, CNOT2, CNOT6, CNOT8, CNPY2, COG4, COG5, COL16A1, COL3A1, COL4A5, COLGALT1, COMMD3-BMI1, COMMD4, COPRS, COPS3, COPS6, COPS8, COPZ1, COQ5, CORO1C, CORO7, COTL1, COX10, COX5A, COX7A2, CPNE3, CPSF2, CPSF4, CRAT, CREBBP, CRLF3, CROCC, CRY2, CRYZL1, CS, CSDE1, CSK, CSNK1A1, CSNK1G2, CSNK1G3, CSRP1, CSTPP1, CTBP1, CTDNEP1, CTDSPL2, CTNNA1, CTNND1, CTR9, CTSA, CTSB, CUEDC2, CUL2, CUL3, CUL4A, CUL5, CUTA, CWF19L1, CYB561, CYB561A3, CYB5R5, CYBC1, CYTH1, CYTH2, DAAM1, DAB2IP, DAGLB, DARS1, DBNL, DCAF13, DCAF17, DCAF5, DCAF7, DCAF8, DCTN2, DCTN5, DCUN1D4, DCUN1D5, DDB1, DDHD2, DDOST, DDR1, DDRGK1, DDX11, DDX19A, DDX19B, DDX20, DDX39A, DDX3X, DDX42, DDX46, DDX47, DDX5, DDX56, DENND10, DENND1A, DENND4C, DENND5A, DENND6A, DERL2, DET1, DGKQ, DHDDS, DHFR, DHPS, DHRS1, DHTKD1, DHX15, DHX29, DHX35, DHX36, DHX40, DHX57, DIAPH1, DIAPH3, DICER1, DIS3L, DLD, DLG1, DLG3, DLG5, DMD, DMTF1, DMXL1, DNAAF5, DNAJA1, DNAJA3, DNAJB14, DNAJB6, DNAJC1, DNAJC11, DNAJC17, DNAJC18, DNAJC3, DNAJC7, DNAL1, DNM1L, DNMBP, DNMT3A, DOCK4, DOCK5, DOCK6, DOLPP1, DONSON, DORIP1, DPAGT1, DPF2, DPH1, DPH2, DPH6, DPM1, DPP3, DPP7, DPP9, DPY19L1, DPYD, DPYSL3, DRC4, DRG1, DRG2, DTNA, DTNB, DUSP12, DUSP16, DUSP22, DYNC1H1, DYNC2I1, EBF1, ECD, ECE1, ECH1, ECHDC2, ECSIT, EDC3, EDEM1, EDEM2, EEA1, EFTUD2, EGLN2, EHBP1, EI24, EIF2AK1, EIF3B, EIF3E, EIF3F, EIF3G, EIF3L, EIF3M, EIF4A1, EIF4A2, EIF4A3, EIF4B, EIF4G1, EIF4G2, EIF6, EIPR1, ELAC2, ELMO2, ELMOD3, EMC4, EML2, EMP3, ENAH, ENKD1, EPB41L1, EPB41L2, EPG5, EPHA4, EPHX2, EPRS1, EPS8L2, ERAL1, ERAP1, ERBB2, ERBIN, ERCC2, ERCC8, ERGIC1, ERGIC3, ERH, ERMP1, ERO1A, ETF1, ETFA, ETFBKMT, ETV1, EVL, EXOC6B, EXOC7, EXOSC2, EXOSC9, EXT2, EYA3, EZH1, FADS1, FAM117A, FAM131B, FAM53C, FANCL, FARP1, FARP2, FAU, FBL, FBXL2, FBXL5, FBXO10, FBXO11, FBXO3, FBXO6, FCHO2, FCHSD2, FDFT1, FECH, FERRY3, FEZ1, FGFR1, FGFR3, FGGY, FHL2, FIG4, FKBP14, FKBP1A, FKBP5, FKBP7, FKBP8, FLAD1, FLII, FLOT2, FMR1, FN1, FNBP4, FNTA, FNTB, FOCAD, FOS, FOXRED1, FPGS, FRRS1, FRYL, FTH1, FTSJ1, FUBP1, FUZ, FXN, FXR1, FXYD6, FZD6, G3BP1, G3BP2, GAB2, GABARAPL2, GABPB1, GABPB2, GADD45A, GALC, GALNS, GATB, GATD1, GBA1, GBF1, GCC2, GCFC2, GCHFR, GCLC, GDI2, GDPD5, GGA1, GGA3, GGCT, GGT5, GIPC1, GLA, GLB1L, GLE1, GLOD4, GNA11, GNAI2, GNB2, GNB5, GNE, GNPNAT1, GOLM1, GOLM2, GOLT1B, GORASP1, GOT2, GPATCH8, GPD1L, GPHN, GPHRA, GPI, GPR108, GPR137B, GPR161, GPS2, GPX3, GRAMD1A, GRAMD1B, GRB2, GRINA, GRK2, GRK6, GRPEL2, GSR, GTF2A2, GTF2B, GTF2E1, GTF2F1, GTF2H1, GTF3C5, GTPBP4, GTPBP8, GUK1, GYS1, HACL1, HACL2, HARS2, HAUS1, HBS1L, HCFC1, HDAC1, HDAC10, HDAC11, HDAC3, HDAC5, HDAC6, HDAC8, HDHD5, HDLBP, HEATR1, HECW2, HERC2, HERC4, HERPUD1, HERPUD2, HGH1, HHAT, HIBADH, HIP1R, HIPK1, HIRA, HM13, HMBOX1, HMBS, HMGCR, HNRNPH1, HNRNPLL, HNRNPUL1, HPS3, HPS5, HPSE, HSD17B11, HSD17B4, HSP90AA1, HSPA13, HSPA4L, HSPA8, HSPA9, HSPH1, HTT, HUWE1, HYOU1, HYPK, IAH1, IARS1, ICE2, IDH2, IDH3A, IFRD1, IFT122, IFT172, IFT20, IFT38, IFT56, IGF1R, IKBKB, IKBKG, IKZF2, IL11RA, IL17RC, ILK, IMP4, IMPA1, IMPDH1, INF2, ING4, INSIG2, INTS11, INTS9, IPO11, IPO7, IQCE, IQGAP1, IQGAP3, IQSEC2, IRAG1, IRF1, IRF9, IST1, ISYNA1, ITGA3, ITGA5, ITGA6, ITGB2, ITGB3BP, ITM2C, ITPK1, ITPKC, ITPR2, ITSN1, ITSN2, IVD, JAM2, JMJD1C, JMJD6, JPT1, KANSL3, KAT7, KATNA1, KATNB1, KBTBD3, KCTD1, KCTD10, KCTD5, KCTD7, KDM1A, KDM3B, KDM4C, KDM5A, KDM5C, KDM8, KIAA0319L, KIAA0753, KIF13A, KIF1B, KIF21A, KIF23, KIF5B, KIFAP3, KIZ, KLC2, KLC4, KLHDC1, KLHDC2, KLHL2, KLHL20, KLHL22, KLHL5, KLHL8, KMT2A, KMT2C, KMT2E, KPNA1, KPNA4, KPNA6, KRI1, KYAT1, L1CAM, L3MBTL2, LAMTOR1, LAMTOR4, LANCL1, LAP3, LARGE1, LARS1, LARS2, LAS1L, LCLAT1, LCOR, LDHA, LDLRAD3, LEPROTL1, LGALSL, LGR4, LIG1, LIN54, LMAN2L, LMBR1, LMBR1L, LMNA, LMO7, LOX, LOXL2, LPP, LRBA, LRCH2, LRP1, LRP5, LRP6, LRP8, LRRC2, LRRC20, LRRC49, LRRK2, LRSAM1, LSM14A, LSM2, LTBP2, LTBP3, LYPLA1, LYPLA2, LYSMD4, LZTFL1, LZTR1, MACF1, MACO1, MACROH2A1, MACROH2A2, MAEA, MAL, MAN2A2, MAN2B1, MAP2K3, MAP2K4, MAP2K5, MAP9, MAPK3, MAPK8, MAPKBP1, MAPT, MARK3, MAST2, MASTL, MAT2B, MATN2, MATR3, MAU2, MAX, MAZ, MBIP, MBNL1, MBOAT2, MBTD1, MCCC1, MCF2L, MCFD2, MCL1, MCM3, MCM9, MCRIP2, MDH1, MDM2, ME1, MED14, MED16, MED17, MED24, MED27, MED30, MEDAG, MEF2D, MEGF10, MEGF8, MEIS3, MEST, METAP2, METTL16, METTL21A, METTL23, METTL25B, METTL3, METTL5, METTL9, MFSD6, MGAT4B, MGP, MICAL3, MIGA2, MISO1, MKLN1, MKNK1, MKNK2, MKS1, MLH1, MLLT10, MLLT3, MLX, MMAA, MMAB, MMP19, MMP2, MMS19, MMS22L, MNAT1, MOB4, MOCS2, MOK, MORF4L1, MORN4, MOSPD3, MPDZ, MPP7, MPRIP, MPV17, MPZL1, MRE11, MRPL1, MRPL4, MRPL52, MRPS25, MRS2, MSH5, MSH6, MSRB1, MTA1, MTA3, MTCH2, MTDH, MTFMT, MTFR1L, MTHFD1, MTHFD2, MTHFSD, MTMR1, MTMR11, MTMR14, MTMR4, MTO1, MUSK, MVP, MYBPC1, MYG1, MYH10, MYL6, MYLIP, MYLK, MYNN, MYO18A, MYO1E, MYO9A, N4BP2L2, NAA20, NAA60, NADK2, NAE1, NAGK, NAP1L1, NAPB, NARS1, NASP, NAT9, NAV3, NBAS, NCAPD3, NCBP1, NCKAP1, NCOA1, NCSTN, NDFIP2, NDRG1, NDRG2, NDRG4, NDUFAF5, NDUFAF7, NDUFB8, NDUFV1, NEB, NECAP1, NECAP2, NEDD4L, NEK4, NEK9, NELFA, NEMF, NEMP1, NF1, NFAT5, NFATC3, NFATC4, NFKBIA, NFKBIZ, NFS1, NKIRAS2, NME6, NME7, NMT1, NOB1, NOL10, NOL6, NOMO2, NOMO3, NOP58, NOSIP, NOTCH3, NPEPPS, NPLOC4, NPM3, NPNT, NPR2, NPRL3, NRDC, NRF1, NRM, NSD2, NSL1, NSUN2, NSUN4, NT5C2, NT5DC2, NT5E, NTHL1, NUDT6, NUP107, NUP160, NUP214, NUP43, NUP50, NUP58, NUP85, NUP93, NUP98, NVL, NXF1, NXN, OCIAD1, ODF2, OGG1, ORC4, OS9, OSBPL2, OSBPL8, OSBPL9, OSCP1, OXA1L, OXR1, P3H4, P4HB, PABPC4, PACS1, PACSIN3, PADI2, PAF1, PAIP1, PAIP2, PAK1, PAK2, PAN2, PANK3, PAPOLA, PAPOLG, PAQR4, PARK7, PARL, PARN, PARP10, PARP12, PARP2, PARP8, PATJ, PBRM1, PBXIP1, PCBP2, PCCB, PCID2, PCM1, PCNX1, PDCD10, PDCD4, PDCD6IP, PDE4A, PDGFC, PDGFRA, PDIA3, PDK1, PDLIM5, PDS5A, PDXDC1, PER1, PEX1, PFAS, PFDN1, PFDN5, PFKFB2, PFKFB3, PGAP3, PGGT1B, PGLS, PGM5, PGRMC1, PGS1, PHB1, PHC1, PHF12, PHF20, PHF20L1, PHF21A, PHF23, PHLPP2, PHTF2, PICK1, PID1, PIEZO2, PIF1, PIGB, PIGK, PIGL, PIGQ, PIGS, PIGT, PIK3C2A, PIK3CB, PIK3R3, PISD, PKM, PKN2, PKN3, PKNOX2, PLA2G4A, PLA2G6, PLBD2, PLCB4, PLCG1, PLEKHA2, PLEKHA5, PLEKHG3, PLEKHH2, PLEKHM1, PLEKHM2, PLOD3, PLRG1, PLS3, PLSCR1, PLSCR4, PLXDC1, PMPCA, PMS1, PMS2, PNN, PNPLA6, PNPO, PNPT1, POC1B, POGLUT2, POGZ, POLB, POLE, POLK, POLL, POLM, POLR1B, POLR1C, POLR3D, POLR3E, POLR3F, POMGNT1, POMT1, PON2, PORCN, POU6F1, PPA2, PPARG, PPCDC, PPFIA1, PPFIBP1, PPIE, PPIG, PPM1B, PPM1M, PPOX, PPP1CA, PPP1R12A, PPP1R13B, PPP1R2, PPP1R8, PPP2R1A, PPP2R1B, PPP2R3C, PPWD1, PRC1, PRDM10, PRDM15, PRDM2, PREPL, PRIMPOL, PRKAA1, PRKACB, PRKAG2, PRKAG3, PRKAR2A, PRKD3, PRKRA, PRMT5, PRPF19, PRPF39, PRPF8, PRPS2, PRPSAP2, PRR14L, PRR5, PRRC2B, PRUNE1, PSMA1, PSMA2, PSMA3, PSMA6, PSMB9, PSMC2, PSMC3, PSMC5, PSMC6, PSMD1, PSMD10, PSMD2, PSMD4, PSMD5, PSME2, PSME3, PSME4, PTBP2, PTGES3, PTGES3L, PTGR1, PTK2, PTK7, PTP4A1, PTPN12, PTPN2, PTPN23, PTPRF, PTPRK, PTRH1, PTS, PXDN, QDPR, QPCTL, QTRT2, R3HDM1, R3HDM2, RAB11B, RAB1A, RAB31, RAB36, RAB3A, RAB3GAP2, RAB3IP, RAB5IF, RAB6A, RAB6B, RAB7A, RABAC1, RABEPK, RABGGTB, RABL2A, RABL3, RACGAP1, RACK1, RAD23A, RAD50, RAD51, RAD51C, RAD52, RAD54L, RADIL, RAE1, RALGAPA1, RALGAPB, RALGDS, RANBP10, RANBP3, RANGAP1, RAP1B, RAP1GDS1, RAPGEF6, RARB, RARG, RASA4, RASSF1, RBBP4, RBBP6, RBBP9, RBFOX1, RBM28, RBM39, RBM42, RBM4B, RBM7, RBMS2, RBMX, RBSN, RCBTB2, RCL1, RCN3, RCOR1, RDH11, RDX, RELA, RENBP, RETREG2, REV3L, RFC2, RFT1, RGPD5, RGPD6, RGPD8, RGS12, RGS20, RGS4, RHOA, RHOBTB1, RHOT2, RICTOR, RIGI, RIN1, RIPOR1, RLIG1, RNF10, RNF11, RNF138, RNF167, RNF19A, RNF4, RNF40, RNPS1, RPL10, RPL13, RPL17, RPL18, RPL21, RPL27, RPL30, RPL37, RPL4, RPL9, RPLP0, RPRD1B, RPS15A, RPS20, RPS3, RPS6KB2, RRAGD, RRM1, RRP12, RSAD1, RTEL1, RTN3, RTRAF, RUFY1, RUVBL1, RUVBL2, RWDD3, RWDD4, RYR1, SAE1, SAMD4B, SARS2, SBF2, SCAF4, SCAPER, SCARA5, SCFD1, SCP2, SCRN1, SCRN2, SCYL2, SDAD1, SDCBP, SEC11A, SEC14L2, SEC23A, SEC23B, SEC23IP, SEC24C, SEC61A2, SEC61G, SELENOP, SENP2, SENP3, SENP7, SEPSECS, SERP1, SESN3, SETDB1, SFMBT1, SFXN5, SGCE, SGK1, SGK3, SGSH, SGSM2, SHCBP1, SHKBP1, SHMT2, SHOC2, SHQ1, SIDT2, SIK3, SINHCAF, SIRT1, SIRT6, SKIL, SKP2, SLC10A7, SLC11A2, SLC12A6, SLC12A9, SLC16A3, SLC19A2, SLC1A3, SLC25A11, SLC25A17, SLC25A28, SLC25A40, SLC25A42, SLC26A11, SLC30A6, SLC30A9, SLC35A1, SLC35B1, SLC35B2, SLC35B4, SLC35E1, SLC37A3, SLC37A4, SLC38A9, SLC39A8, SLC41A2, SLC43A1, SLC4A3, SLC6A6, SLC7A6, SLC7A7, SLC8A1, SLC9A1, SLIT2, SLK, SLMAP, SMARCAL1, SMARCB1, SMARCC1, SMARCD2, SMARCE1, SMC1A, SMC4, SMCHD1, SMIM19, SMO, SMPD1, SMTN, SMURF2, SMYD2, SND1, SNX1, SNX13, SNX14, SNX15, SNX16, SNX17, SNX2, SNX4, SNX5, SOD2, SORBS3, SOS2, SPAG4, SPATS2, SPG21, SPNS1, SPP1, SPPL2A, SPRYD3, SRI, SRSF4, SS18, SSBP3, SSBP4, SSC5D, SSH1, SSR4, ST3GAL3, ST6GALNAC4, ST7, ST7L, STAG1, STARD3, STARD4, STARD9, STAT5A, STAU2, STIM1, STK10, STK3, STK38L, STK4, STOML2, STRADA, STX3, SUB1, SUDS3, SUGP1, SULF2, SUMF2, SUN1, SUOX, SUPT5H, SURF4, SYNE2, SYNGR2, SYNRG, SYVN1, TADA2A, TAF1C, TAF2, TAF6, TAF9, TAOK3, TAPBP, TARBP1, TARS2, TATDN1, TATDN3, TAX1BP1, TBC1D15, TBC1D17, TBC1D22A, TBC1D23, TBC1D25, TBC1D4, TBC1D8B, TBCEL, TCF4, TCP1, TDRD7, TESK2, TFEB, TGFBR1, TGIF2, TGIF2-RAB5IF, TGM2, THADA, THBS3, THOC3, THOC5, THOC6, TIAM1, TIAM2, TIMM44, TIMMDC1, TK1, TLE4, TLN1, TM7SF2, TMCC2, TMCO1, TMED1, TMEM117, TMEM131, TMEM131L, TMEM135, TMEM185A, TMEM25, TMEM259, TMEM39A, TMEM39B, TMEM63B, TMEM68, TMEM87B, TNFAIP1, TNFRSF25, TNFSF13, TNIK, TNIP1, TNK2, TNPO1, TNRC6B, TOE1, TOGARAM1, TOLLIP, TOM1, TOM1L1, TOMM40L, TOP3A, TOX4, TP53BP2, TPCN2, TPGS2, TPM3, TPP1, TPRG1L, TPT1, TRAP1, TRIM11, TRIM2, TRIM3, TRIM35, TRIM41, TRIM8, TRIR, TRMT10B, TRMT61A, TRPM4, TRPV2, TSC22D2, TSLIG3A, TSPAN11, TSPAN14, TSPAN3, TSPAN4, TSR1, TTBK2, TTC12, TTC39C, TTC7A, TTC7B, TTC8, TTF2, TTLL4, TTLL7, TUBG1, TUBGCP2, TUT4, TUT7, TWF2, TXNDC17, TYRO3, TYW1, TYW5, U2AF1L4, UBA6, UBE2D3, UBE2F, UBE2I, UBE3B, UBE4B, UBL7, UBN1, UBR1, UBR3, UBR7, UBTF, UBXN6, UEVLD, UFD1, UGGT2, ULK2, UNC50, UNG, UPRT, UQCC1, UQCC2, UQCRC1, UQCRC2, USF1, USP10, USP14, USP15, USP19, USP24, USP25, USP28, USP3, USP33, USP35, USP39, USP42, USP48, USP7, UTP18, UTP4, VAC14, VAMP1, VARS1, VDAC3, VIPAS39, VIRMA, VKORC1, VMP1, VOPP1, VPS11, VPS13B, VPS26A, VPS26C, VPS33A, VPS33B, VPS35, VPS35L, VPS39, VPS4B, VPS51, VPS53, WAPL, WARS1, WASHC2C, WASHC3, WASHC4, WBP2, WBP4, WDHD1, WDR18, WDR19, WDR25, WDR35, WDR41, WDR45, WDR47, WDR48, WDR54, WDR59, WDR81, WIPF2, WRAP53, WRAP73, WSB1, WWOX, WWP1, XPNPEP1, XPO6, XRCC1, YIF1A, YIPF2, YPEL2, YPEL3, YTHDF3, YWHAE, YWHAZ, ZBTB17, ZBTB20, ZC3HC1, ZC4H2, ZCCHC8, ZDHHC17, ZDHHC3, ZDHHC5, ZDHHC7, ZDHHC9, ZEB2, ZFAND2B, ZFAND6, ZFAT, ZFX, ZFYVE1, ZFYVE19, ZFYVE21, ZMYM2, ZMYND8, ZNF143, ZNF2, ZNF236, ZNF277, ZNF385A, ZNF462, ZNF511, ZNF608, ZNRF1, ZWILCH, ZYX
Column: 12867_2015_44_MOESM6_ESM.xlsx-TableS4_exonfeaturescores-Unnamed_1

Genes (21): BCL7B, CNOT10, DCLRE1C, DENND4C, DTNBP1, HERPUD2, INTS9, NDRG2, NSRP1, PCBP3, PCNX4, PEX19, RNF8, RSAD1, SYNRG, TANC2, TEX30, TLK2, TRIM35, TTC8, TUBE1
Column: 12867_2015_44_MOESM5_ESM.xlsx-TabeS3_exonfeaturescore-Unnamed_1

Paper: PMC4580995
